Paper: PMC9763103
Gene lists read by software from the paper's tables and supplementary files (Rummagene). Names were converted to human gene symbols, whatever the organism studied; row order is not kept.

Column: 41380_2022_1771_MOESM2_ESM.xls-Rare_haplotype_specific_SNVs-SYMBOL
Caption: Supplementary Data
Genes (70): ABCA1, ABL1, ADTRP, ANXA10, ARMH1, CCDC102B, CMPK1, CYP4A22, CYP4Z1, DCHS2, DDX1, DDX60, DDX60L, EDN1, EIF2B3, ERBB4, FBXL17, FER, FKTN, FSD1L, FSTL5, GRIA2, GUCY1B1, HIVEP1, IKZF2, KLHL27, LRAT, LRRC41, MAN2A1, MARCHF1, MAST2, MOB3C, MYCN, NASP, NBAS, NEDD9, NIPSNAP3B, NPY1R, OR13C4, OR13D1, PAK5, PDGFC, PHACTR1, PIK3R3, PJA2, PPID, QRFP, RANBP9, RAPGEF1, RAPGEF2, RNF182, RNF220, RXFP1, SIRT5, SLC44A1, SLX4IP, SMC2, SMIM31, SPAG16, SPOCK3, STIL, TDO2, TESK2, TKTL2, TLL1, TMEM170B, TMEM232, TMX3, TRABD2B, ZSWIM5

Column: 41380_2022_1771_MOESM2_ESM.xls-Human_Protein_Atlas-Unnamed_1; 41380_2022_1771_MOESM2_ESM.xls-Brain_expression_data_GTEX_HPA-Description
Caption: Supplementary Data
Genes (71): ABCA1, ABL1, ADTRP, ANXA10, ARMH1, CCDC102B, CMPK1, CYP4A22, CYP4Z1, DCHS2, DDX1, DDX60, DDX60L, EDN1, EIF2B3, ERBB4, FBXL17, FER, FKTN, FSD1L, FSTL5, GRIA2, GUCY1B1, HIVEP1, IKZF2, KLHL27, LRAT, LRRC41, MAN2A1, MARCHF1, MAST2, MED27, MOB3C, MYCN, NASP, NBAS, NEDD9, NIPSNAP3B, NPY1R, OR13C4, OR13D1, PAK5, PDGFC, PHACTR1, PIK3R3, PJA2, PPID, QRFP, RANBP9, RAPGEF1, RAPGEF2, RNF182, RNF220, RXFP1, SIRT5, SLC44A1, SLX4IP, SMC2, SMIM31, SPAG16, SPOCK3, STIL, TDO2, TESK2, TKTL2, TLL1, TMEM170B, TMEM232, TMX3, TRABD2B, ZSWIM5

Column: 41380_2022_1771_MOESM2_ESM.xls-Brain_expression_data_GTEX_HPA-Human_Protein_Atlas_NX_1
Caption: Supplementary Data
Genes (66): ABCA1, ABL1, ADTRP, ANXA10, ARMH1, CCDC102B, CMPK1, CYP4Z1, DCHS2, DDX1, DDX60, DDX60L, EDN1, EIF2B3, ERBB4, FBXL17, FER, FKTN, FSD1L, FSTL5, GRIA2, GUCY1B1, HIVEP1, IKZF2, KLHL27, LRAT, LRRC41, MAN2A1, MARCHF1, MAST2, MED27, MOB3C, MYCN, NASP, NBAS, NEDD9, NIPSNAP3B, NPY1R, PAK5, PDGFC, PHACTR1, PIK3R3, PJA2, PPID, RANBP9, RAPGEF1, RAPGEF2, RNF182, RNF220, RXFP1, SIRT5, SLC44A1, SLX4IP, SMC2, SMIM31, SPAG16, SPOCK3, STIL, TDO2, TESK2, TLL1, TMEM170B, TMEM232, TMX3, TRABD2B, ZSWIM5

Column: 41380_2022_1771_MOESM2_ESM.xls-Brain_expression_data_GTEX_HPA-Human_Protein_Atlas_NX_10
Caption: Supplementary Data
Genes (52): ABCA1, ABL1, ADTRP, ARMH1, CCDC102B, CMPK1, DDX1, EDN1, EIF2B3, ERBB4, FBXL17, FER, FKTN, FSD1L, FSTL5, GRIA2, GUCY1B1, HIVEP1, IKZF2, KLHL27, LRRC41, MAN2A1, MARCHF1, MAST2, MED27, MOB3C, MYCN, NASP, NBAS, NIPSNAP3B, NPY1R, PAK5, PHACTR1, PIK3R3, PJA2, PPID, RANBP9, RAPGEF1, RAPGEF2, RNF182, RNF220, RXFP1, SIRT5, SLC44A1, SMC2, SPAG16, SPOCK3, TESK2, TLL1, TMEM170B, TMX3, ZSWIM5

Column: 41380_2022_1771_MOESM2_ESM.xls-PsychENCODE_analysis_Full-Name
Caption: Supplementary Data
Genes (70): ABCA1, ABL1, ADTRP, ANXA10, CCDC102B, CMPK1, CYP4A22, CYP4Z1, DCHS2, DDX1, DDX60, DDX60L, EDN1, EIF2B3, ERBB4, FBXL17, FER, FKTN, FSD1L, FSTL5, GRIA2, GUCY1B1, HIVEP1, IKZF2, KLHL27, LRAT, LRRC41, MAN2A1, MARCHF1, MAST2, MED27, MOB3C, MYCN, NASP, NBAS, NEDD9, NIPSNAP3B, NPY1R, OR13C4, OR13D1, PAK5, PDGFC, PHACTR1, PIK3R3, PJA2, PPID, QRFP, RANBP9, RAPGEF1, RAPGEF2, RNF182, RNF220, RXFP1, SIRT5, SLC44A1, SLX4IP, SMC2, SMIM31, SPAG16, SPOCK3, STIL, TDO2, TESK2, TKTL2, TLL1, TMEM170B, TMEM232, TMX3, TRABD2B, ZSWIM5

Column: 41380_2022_1771_MOESM2_ESM.xls-PsychENCODE_analysis_Full-Ensembl_Name
Caption: Supplementary Data
Genes (69): ABCA1, ABL1, ADTRP, ANXA10, ARMH1, CCDC102B, CMPK1, CYP4A22, CYP4Z1, DCHS2, DDX1, DDX60, DDX60L, EDN1, EIF2B3, ERBB4, FBXL17, FER, FKTN, FSD1L, FSTL5, GRIA2, GUCY1B1, HIVEP1, IKZF2, KLHL27, LRAT, LRRC41, MAN2A1, MARCHF1, MAST2, MED27, MOB3C, MYCN, NASP, NBAS, NEDD9, NIPSNAP3B, NPY1R, OR13C4, OR13D1, PAK5, PDGFC, PHACTR1, PIK3R3, PJA2, QRFP, RANBP9, RAPGEF1, RAPGEF2, RNF182, RNF220, RXFP1, SIRT5, SLC44A1, SLX4IP, SMIM31, SPAG16, SPOCK3, STIL, TDO2, TESK2, TKTL2, TLL1, TMEM170B, TMEM232, TMX3, TRABD2B, ZSWIM5

Column: 41380_2022_1771_MOESM2_ESM.xls-PsychENCODE_analysis_Full-Contain_ultra_rare_variants
Caption: Supplementary Data
Genes (14): DDX1, ERBB4, FBXL17, FER, FSTL5, IKZF2, MARCHF1, MYCN, PAK5, RAPGEF2, RXFP1, SLX4IP, SPAG16, TDO2

Column: 41380_2022_1771_MOESM2_ESM.xls-PsychENCODE_analysis_Full-Networks_2_proteins
Caption: Supplementary Data
Genes (34): ABCA1, ABL1, ADTRP, ANXA10, DDX1, DDX60, DDX60L, EDN1, ERBB4, FER, FSTL5, GRIA2, GUCY1B1, IKZF2, KLHL27, LRRC41, MYCN, NBAS, NEDD9, NIPSNAP3B, NPY1R, PDGFC, PHACTR1, PIK3R3, PJA2, PPID, QRFP, RANBP9, RAPGEF1, RNF182, RNF220, SPOCK3, TDO2, TMEM170B

Column: 41380_2022_1771_MOESM2_ESM.xls-Top_genes_PsychENCODE_analysis-Name; 41380_2022_1771_MOESM2_ESM.xls-Top_genes_PsychENCODE_analysis-Ensembl_Name; 41380_2022_1771_MOESM2_ESM.xls-Top_genes_PsychENCODE_analysis-Contain_ultra_rare_variants
Caption: Supplementary Data
Genes (7): DDX1, ERBB4, FSTL5, MARCHF1, MYCN, RAPGEF2, RXFP1
